Paper: PMC5951856 (part 5 of 6)
Source: Rummagene, which extracts columns of genes from supplementary tables. Genes are given as human symbols even where the study used another organism, and not in the table's order.

Column: 41467_2018_4008_MOESM3_ESM.xlsx-20-Gene
Caption: characterize SeC, we performed whole-exome sequencing and selected transcriptome analysis on a cohort of 3**2**  Supplementary Dataset 2
Genes (2480): A2ML1, AARS2, AASS, AATF, ABCA12, ABCA2, ABCA7, ABCA8, ABCB11, ABCB5, ABCB6, ABCB9, ABCC1, ABCG2, ABHD14A, ABHD17B, ABHD4, ABI2, ACAA2, ACACA, ACAD10, ACAP1, ACAP2, ACAP3, ACBD3, ACD, ACKR5, ACO2, ACOT11, ACOT7, ACOX3, ACSF3, ACSL3, ACSM3, ACSM5, ACSS3, ACTA2, ACTL6B, ACTMAP, ACTN3, ACTN4, ACTR1B, ACTR3, ADAD2, ADAM11, ADAM17, ADAM2, ADAM7, ADAMTS10, ADAMTS13, ADAMTS17, ADAMTSL1, ADAP1, ADCY5, ADCY6, ADCY7, ADD2, ADGB, ADGRA2, ADGRB1, ADGRE5, ADGRF1, ADGRF3, ADGRF5, ADGRG1, ADGRG4, ADGRG6, ADGRL1, ADGRL2, ADGRL3, ADK, ADNP, ADNP2, ADRA2A, ADSS1, AEN, AFAP1L2, AGA, AGBL1, AGO3, AGO4, AGPAT4, AGRN, AHDC1, AHI1, AHNAK, AHNAK2, AIFM2, AIPL1, AJAP1, AK9, AKAP8L, AKAP9, AKNAD1, AKR1A1, AKR1B15, ALB, ALG9, ALKAL2, ALKBH2, ALKBH6, ALOX12, ALPI, ALPK1, ALPK2, ALPK3, ALS2CL, AMBRA1, AMD1, AMDHD2, AMIGO3, AMMECR1, AMOTL2, AMPD3, ANAPC11, ANK1, ANK3, ANKFN1, ANKFY1, ANKIB1, ANKRD11, ANKRD12, ANKRD17, ANKRD24, ANKRD27, ANKRD35, ANKS1B, ANKS3, ANO1, ANPEP, AP1S1, AP1S2, AP2A1, AP4M1, AP5Z1, APBA2, APBB2, APC2, APEH, APH1A, APOBEC3D, APOL4, AQP8, ARAP1, ARB2A, ARFGEF1, ARFGEF3, ARHGAP15, ARHGAP21, ARHGAP22, ARHGAP25, ARHGAP33, ARHGAP35, ARHGAP44, ARHGDIG, ARHGEF1, ARHGEF19, ARHGEF2, ARHGEF40, ARID1A, ARID3B, ARIH1, ARIH2, ARK2C, ARL5A, ARMC9, ARMCX1, ARMH1, ARPC4, ARPC4-TTLL3, ARPP21, ARRB2, ART5, ARV1, ASAP3, ASB14, ASB15, ASB3, ASCC1, ASCC2, ASCC3, ASH1L, ASPG, ASXL3, ATAD2, ATE1, ATF2, ATF7, ATG16L1, ATG16L2, ATG2A, ATG3, ATG9B, ATM, ATOSA, ATP10A, ATP13A2, ATP2A1, ATP2A2, ATP2C1, ATP5MC2, ATP5MF-PTCD1, ATP5MG, ATP6V0A4, ATP6V0B, ATP6V1C1, ATP8B3, ATRNL1, ATXN2L, AVPR1A, AXIN1, AZIN2, AZU1, B3GALNT2, B3GNT5, B4GALNT4, B4GALT7, BAAT, BABAM2, BACH1, BAIAP2, BAIAP3, BANP, BAZ2B, BBS2, BBS4, BCAR1, BCAS3, BCAT2, BCCIP, BCL11A, BCL6B, BEGAIN, BEST2, BHLHA9, BHLHE22, BICDL1, BICRA, BLM, BLTP1, BLZF1, BMS1, BNIP3L, BOLL, BRD7, BRSK2, BRWD3, BSG, BSN, BTBD16, BTBD8, BTG3, BTK, BTNL9, BTRC, BZW1, C11orf16, C11orf42, C12orf43, C12orf57, C16orf86, C16orf96, C19orf44, C19orf81, C1QC, C1QTNF1, C1orf115, C1orf141, C1orf167, C1orf54, C20orf96, C21orf58, C2CD4D, C2orf68, C2orf78, C5orf52, C8orf34, C8orf76, CA4, CABP2, CACHD1, CACNA1A, CACNA1B, CACNA1C, CACNA1D, CACNA1H, CACNB2, CACNG6, CAD, CADM2, CADPS, CALB2, CALHM5, CAMK2B, CAMK2D, CAMKK2, CAMSAP3, CAPN12, CAPN3, CAPZA1, CARD14, CARTPT, CASD1, CASKIN1, CASKIN2, CASR, CAST, CASZ1, CATSPER1, CATSPERB, CATSPERT, CCDC110, CCDC137, CCDC141, CCDC17, CCDC191, CCDC28A, CCDC32, CCDC39, CCDC50, CCDC62, CCDC66, CCDC85C, CCDC87, CCDC9, CCK, CCL25, CCN5, CCNA2, CCNC, CCNT2, CCR10, CCSER1, CCT6A, CCT7, CD164L2, CD4, CD6, CD79B, CD8A, CDC25B, CDC42BPB, CDC42BPG, CDC42SE2, CDC73, CDCA7, CDH11, CDH13, CDH17, CDHR1, CDHR5, CDK1, CDK5R2, CDKL3, CDKL5, CDYL, CEACAM16, CEACAM3, CEBPD, CEL, CELSR1, CELSR2, CENPC, CEP131, CEP152, CEP162, CEP170B, CEP250, CEP290, CEP350, CEP44, CEP95, CERCAM, CERK, CERKL, CETN1, CFAP161, CFAP61, CFAP91, CFTR, CGGBP1, CHAF1A, CHCHD10, CHD1, CHD3, CHD4, CHD5, CHD8, CHD9, CHERP, CHI3L2, CHRNA4, CHRNG, CHST11, CHST12, CHST8, CHTOP, CHUK, CIAO3, CIB1, CIB4, CIMIP2B, CIRBP, CIRSR, CKAP2, CLCN4, CLCN7, CLDN14, CLDN18, CLEC10A, CLEC16A, CLIP2, CLK2, CLMB, CLPTM1, CLPTM1L, CLTB, CMSS1, CMTM3, CNGA1, CNGA3, CNGA4, CNN1, CNN2, CNNM1, CNOT1, CNOT12, CNOT6L, CNTF, CNTN1, CNTNAP2, CNTNAP3, CNTNAP3B, COL11A1, COL12A1, COL13A1, COL14A1, COL16A1, COL17A1, COL18A1, COL1A1, COL1A2, COL20A1, COL22A1, COL2A1, COL3A1, COL4A1, COL4A2, COL7A1, COMTD1, COPG1, COPG2, COPS8, COQ6, COQ8A, COX18, COX7A1, COXFA4L2, CPA2, CPAP, CPEB1, CPLANE1, CPLX1, CPNE1, CPNE6, CPSF2, CPT1A, CPTP, CPVL, CRAMP1, CRELD1, CRISP2, CRISPLD1, CRISPLD2, CRLS1, CRMP1, CROCC, CRTC1, CRY2, CRYBG3, CRYGA, CRYGD, CSE1L, CSF1R, CSF3R, CSK, CSMD1, CSMD2, CSMD3, CSN3, CST1, CTDP1, CTNNA1, CTNND2, CTRC, CTSA, CTTN, CTU2, CUL3, CUL4B, CUX1, CUX2, CXXC1, CYB561, CYB5R1, CYB5R2, CYB5R4, CYFIP1, CYP1B1, CYP26C1, CYP27B1, CYP2S1, CYP4F22, CYP4F8, CYP4Z1, D2HGDH, DAB1, DAG1, DAGLA, DBNDD2, DBT, DCAF11, DCC, DCDC1, DCHS1, DCTN1, DDX19B, DDX31, DDX39A, DDX43, DDX47, DECR2, DEF6, DENND1B, DENND2C, DENND3, DENND4C, DEPDC1B, DGAT1, DGCR8, DGKD, DGKI, DGKZ, DHTKD1, DHX29, DHX36, DIDO1, DIP2A, DIP2B, DIP2C, DIPK1A, DISP2, DIXDC1, DLEC1, DLG4, DLL1, DLL3, DLX4, DLX5, DLX6, DMBT1, DMBX1, DMKN, DMTF1, DMWD, DMXL1, DMXL2, DNAAF11, DNAAF4, DNAH1, DNAH14, DNAH17, DNAH5, DNAH7, DNAH9, DNAJA4, DNAJB6, DNAJC14, DNAJC8, DNHD1, DNM1, DNM2, DNMT1, DOC2A, DOCK10, DOCK6, DOCK7, DOCK8, DOK5, DOK7, DPF3, DPH6, DPP3, DPYSL4, DRD2, DRD4, DROSHA, DSC2, DSCAML1, DTHD1, DTNB, DTX3, DUOX1, DUS3L, DUS4L, DUSP12, DUSP5, DUT, DVL1, DYM, DYNC1I1, DYNC2H1, EBF1, EBP, ECEL1, ECM1, ECM2, ECT2, ECT2L, EDC4, EDN1, EEA1, EEF1G, EEF2K, EEIG1, EFCAB3, EFCAB7, EFHB, EFNB1, EFTUD2, EGFLAM, EHBP1, EHD2, EHD4, EHMT1, EIF2AK3, EIF3G, EIF4A2, ELAVL4, ELFN1, ELMO2, ELMOD1, ELOA, ELOVL1, ELP2, ELP6, EME1, EMILIN1, EMSY, EN1, ENG, ENO3, ENO4, ENOX1, ENPEP, ENTREP1, EOMES, EP400, EPB41L4B, EPG5, EPHA1, EPHA10, EPHA2, EPHA3, EPHA4, EPHA8, EPHB4, EPHB6, EPRS1, ERAP2, ERCC6, ERG, ERI3, ERICH3, ERN1, ESRP1, ESRRB, ESX1, ETFA, ETS2, ETV1, ETV2, EVA1A, EVI5, EVI5L, EWSR1, EXOC3L1, EXOC4, EXOC5, EXOC6, EXOSC7, EXOSC9, EYA4, EYS, F11, F13A1, F2RL3, F9, FAAH, FAM117A, FAM13B, FAM193A, FAM20C, FAM222B, FAM234A, FAM76B, FAM78A, FAM81B, FAN1, FANCB, FANCD2, FANCI, FANK1, FAS, FAT1, FAT4, FBL, FBLN5, FBLN7, FBN1, FBN2, FBN3, FBRS, FBRSL1, FBXL19, FBXL3, FBXL4, FBXO21, FBXO30, FBXO38, FBXO41, FBXW12, FBXW8, FBXW9, FCGBP, FCGR3B, FCHSD2, FCN2, FDX2, FER, FERMT3, FERRY3, FEZ1, FGD2, FGD6, FGF11, FGF6, FHAD1, FHIP2B, FHOD1, FIGN, FIS1, FJX1, FKBP11, FKBP7, FLNB, FLNC, FLT1, FLT3LG, FLT4, FN1, FNBP1, FNBP1L, FNDC1, FNIP2, FOLH1, FOLR3, FOXB1, FOXC1, FOXD4L6, FOXH1, FOXK2, FOXN3, FOXP2, FOXP4, FOXRED2, FRAS1, FREM2, FRMD8, FRMPD1, FRS2, FRY, FSIP1, FSIP2, FSTL4, FURIN, FUT8, FXR1, FXR2, FXYD4, FYN, FZD8, G2E3, G6PD, GAA, GABRA5, GABRB1, GABRB3, GALK2, GALNT11, GALNT14, GALNT16, GALNT5, GAMT, GAPT, GARIN5B, GAS6, GATA6, GBA1, GCNA, GCNT2, GCNT7, GFPT2, GFUS, GGA3, GIPC1, GIPC2, GIT1, GK, GLB1, GLG1, GLI1, GLIS2, GLRA1, GLS, GLUL, GLYCTK, GNAQ, GNAS, GNMT, GNPDA1, GOLGA3, GOLGA8B, GOLGA8H, GP2, GP9, GPATCH11, GPC1, GPC5, GPD2, GPI, GPLD1, GPM6A, GPM6B, GPR108, GPR135, GPR162, GPR78, GPRC5B, GPSM1, GRAMD1B, GRAMD2A, GRAP2, GRHL2, GRID2, GRID2IP, GRIK3, GRIK4, GRIN2B, GRIN2C, GRIN3A, GRIN3B, GRINA, GRIP2, GRK4, GRM3, GRM4, GRM7, GRSF1, GSPT1, GSR, GTF2H2, GTF2H2C, GTF3A, GTF3C1, GTPBP4, GUCY1A1, GUSB, GYS1, GYS2, GZMK, H1-7, H2AC25, H3-3A, H3C6, HACE1, HAGHL, HAND2, HAO1, HAS1, HAS3, HBP1, HCN3, HDAC4, HDAC6, HDAC9, HDGFL2, HDHD5, HDLBP, HEATR1, HEATR5A, HEATR9, HECTD3, HECW1, HEG1, HEPACAM, HERC1, HERC4, HEYL, HGFAC, HIC1, HID1, HIRA, HIVEP2, HJURP, HLCS, HMCN1, HMG20B, HMMR, HNF1A, HNRNPA2B1, HNRNPL, HNRNPUL2, HORMAD2, HOXB7, HOXC13, HPD, HPDL, HRAS, HRH3, HSD11B2, HSD17B1, HSD17B12, HSF5, HSP90B1, HSPA12B, HSPA14, HSPB8, HSPG2, HYCC2, HYDIN, IARS2, IBSP, IBTK, ICA1, ICAM1, IDH3G, IFI30, IFI35, IFNAR2, IFNGR1, IFNLR1, IFRD1, IFT140, IFT52, IGDCC4, IGF1, IGF2R, IGFBP2, IGSF1, IHO1, IL13RA1, IL17RA, IL1RAP, IL21R, IL22RA2, IL23A, IL32, IL40, ILDR2, IMPACT, IMPDH1, INCENP, INF2, INHBC, INO80, INO80E, INPP1, INPP4B, INSL6, INSR, INTS1, INTS10, INTS2, INTS3, IPO4, IQGAP3, IQSEC1, IQSEC2, IQSEC3, IRAG1, IRS2, ISYNA1, ITGA10, ITGA11, ITGA6, ITGAV, ITIH1, ITIH3, ITPKA, ITPKB, ITPR1, ITSN2, IZUMO4, JAG2, JAK1, JAKMIP2, JMJD1C, JMJD8, JPH3, JRK, JUP, KALRN, KANK1, KANSL1L, KAT2A, KAT6A, KATNB1, KBTBD13, KBTBD6, KBTBD7, KCMF1, KCNA10, KCNA2, KCNA4, KCNA5, KCNA6, KCNB1, KCNC2, KCND2, KCND3, KCNG2, KCNH5, KCNH6, KCNH7, KCNIP4, KCNJ10, KCNK16, KCNK18, KCNK5, KCNQ5, KCNV2, KCP, KCTD17, KDM2A, KDM2B, KDM4B, KDM6A, KDM6B, KEL, KHDC1L, KHDRBS3, KHNYN, KHSRP, KIAA0930, KIAA1217, KIAA1549, KIAA1549L, KIAA1671, KIAA1755, KIDINS220, KIF13A, KIF13B, KIF19, KIF1A, KIF1B, KIF1C, KIF20B, KIF21A, KIF21B, KIF24, KIF26B, KIF5B, KIF7, KIRREL1, KLC1, KLF15, KLF7, KLHDC1, KLHDC7A, KLHDC8B, KLHL12, KLHL2, KLHL29, KLHL30, KLHL32, KLHL34, KLHL4, KLHL6, KLK15, KMT2B, KMT2D, KMT2E, KMT5C, KNDC1, KNG1, KPLCE, KPNA1, KRABD3, KREMEN1, KRT36, KRT39, KRT77, KRTAP4-1, KRTAP4-7, KSR1, KTN1, KY, L3MBTL1, LACRT, LAMA1, LAMA3, LAMA5, LAMP2, LARP1, LARS1, LATS2, LAX1, LCOR, LDB1, LDB3, LENG1, LENG8, LENG9, LEP, LEPR, LETM2, LEUTX, LHFPL3, LHX1, LIFR, LIG1, LIM2, LIMCH1, LIMD1, LIN28A, LLGL1, LMF2, LMNB2, LMNTD2, LMO2, LMTK1, LMTK3, LOXL1, LPAR1, LPCAT1, LPP, LRBA, LRCH3, LRFN1, LRFN5, LRP1, LRP1B, LRP2, LRP5, LRRC37A3, LRRC43, LRRC49, LRRC66, LRRIQ4, LRRN4, LRRTM1, LRTM3, LSM14A, LTF, LUC7L3, LURAP1L, LUZP2, LY75-CD302, LYPD4, LZTS3, MAB21L2, MACF1, MADD, MAEL, MAF, MAG, MAGEB1, MAGEB17, MAGEL2, MAGI1, MAGI2, MAML2, MAN2A1, MAN2A2, MAN2B1, MAN2C1, MAOA, MAP1B, MAP2, MAP3K10, MAP3K12, MAP3K19, MAP4K1, MAP4K2, MAP7, MAP7D1, MAPK6, MAPK8IP3, MAPKAPK2, MARCHF10, MARCHF7, MARF1, MARK4, MAST4, MATN2, MAX, MAZ, MBD6, MBTPS2, MCM3AP, MCOLN3, MCPH1, MDH2, MED12L, MED19, MED26, MED27, MEF2B, MEF2D, MEFV, MEGF10, MEGF8, MEIS1, MEIS3, MEOX1, METAP1D, METTL2B, MEX3B, MFSD11, MFSD12, MGAM, MGAT5B, MIA2, MICAL2, MICAL3, MICOS10-NBL1, MIDEAS, MIDN, MIGA1, MINDY1, MINDY3, MINDY4, MKNK2, MLC1, MLH1, MLLT10, MLLT3, MLLT6, MMP17, MMP21, MMP26, MMRN2, MNMIP1, MOK, MORC3, MOV10, MOV10L1, MPHOSPH10, MPHOSPH9, MPPE1, MPPED2, MPRIP, MRC2, MREG, MRGPRX1, MRM3, MROH2B, MROH7, MRPL1, MRPL11, MRPS12, MRPS22, MRPS35, MRTFA, MRTFB, MSANTD2, MSH6, MSL3, MSTO1, MTARC1, MTCL1, MTDH, MTF1, MTF2, MTHFD1L, MTHFR, MTMR3, MTPAP, MTR, MTUS2, MUC16, MUC19, MUC2, MUC3A, MUC5B, MUC6, MVD, MVP, MXRA8, MYADML2, MYBBP1A, MYBPC1, MYBPC2, MYCL, MYEF2, MYH1, MYH11, MYH13, MYH14, MYH2, MYH7, MYH9, MYL6B, MYLK, MYNN, MYO10, MYO16, MYO18A, MYO1B, MYO1C, MYO1F, MYO7B, MYO9B, MYOG, MYPN, MYRF, MYT1, N4BP1, N4BP3, NAA16, NAA60, NADK, NAGPA, NAGS, NANS, NAPA, NAPRT, NAV2, NAV3, NBAS, NBEAL1, NBPF20, NBPF6, NCAM1, NCAM2, NCAPD2, NCAPD3, NCKAP1L, NCKIPSD, NCOA2, NCOA6, NCOR1, NCOR2, NCR1, NCS1, NCSTN, NDN, NDOR1, NDRG2, NDST3, NDST4, NDUFA13, NDUFAF4, NEB, NECAB3, NECTIN3, NEDD4L, NEK11, NEK4, NEMP1, NEO1, NEURL1, NEURL4, NF1, NFAT5, NFATC1, NFATC2, NFIB, NFKBIE, NFRKB, NHS, NHSL3, NIBAN2, NID1, NIPA2, NIPAL3, NIPBL, NKPD1, NKTR, NKX1-2, NLGN1, NLRC3, NLRC5, NLRP12, NLRP6, NME5, NMRAL1, NMT1, NMU, NOC3L, NOMO1, NONO, NOS1, NOTCH1, NOXA1, NPAP1, NPAS2, NPFFR2, NPHP1, NPLOC4, NPR1, NPRL3, NR1I3, NR2F1, NR5A2, NRCAM, NRG1, NRG2, NRN1L, NRP2, NRXN2, NRXN3, NSD1, NSD2, NSMAF, NSMCE1, NSMF, NT5C, NTM, NTN3, NTRK1, NTRK2, NUBP2, NUP188, NUP210, NUP88, NUP93, NUTM1, NUTM2B, NUTM2D, NYNRIN, OAS3, OBSCN, OBSL1, OC90, OGDHL, OGFOD3, OLFM1, OPA1, OPCML, OPRPN, OPTN, OR13J1, OR1M1, OR2L13, OR2T4, OR4A16, OR4F6, OR51M1, OR51S1, OR5B12, OR5M9, OR6Y1, OR7C2, ORC5, OSBPL10, OSBPL2, OSBPL9, OTOF, OTOG, OTOGL, OTOP2, OVGP1, OXSR1, P2RX4, P4HTM, PACSIN1, PACSIN2, PAEP, PALD1, PALM2AKAP2, PAM, PAN2, PANK1, PANX2, PAPOLA, PARD3B, PARN, PARP14, PAX1, PCBP3, PCBP4, PCDH1, PCDH18, PCDH19, PCDHA11, PCDHA2, PCDHA6, PCDHA8, PCDHB13, PCDHGA6, PCDHGC4, PCED1A, PCGF3, PCID2, PCLO, PCNT, PCNX2, PCNX4, PCSK1, PCSK4, PCSK5, PDCD11, PDCD1LG2, PDCD2, PDCD4, PDCD6IP, PDE5A, PDE6B, PDGFRB, PDGFRL, PDIA2, PDLIM2, PDLIM4, PDXDC1, PDZD4, PDZD7, PDZRN4, PEAK1, PEAR1, PEMT, PER1, PER2, PEX26, PEX5, PEX5L, PFAS, PFKL, PFKP, PGLYRP2, PGM3, PGPEP1L, PHACTR3, PHACTR4, PHF2, PHF20, PHF20L1, PHF23, PHF3, PHKA2, PHLDB1, PHLPP2, PHRF1, PHTF1, PIDD1, PIF1, PIGB, PIGR, PIK3C2B, PIK3CD, PIK3R3, PIKFYVE, PIM1, PIM2, PIP4K2C, PIP5K1A, PIP5K1C, PIPOX, PISD, PITPNM2, PITRM1, PJA2, PKD1, PKM, PKP4, PLAU, PLB1, PLBD2, PLCB1, PLCB4, PLCD1, PLCE1, PLCXD3, PLCZ1, PLD1, PLD3, PLEC, PLEKHA6, PLEKHB2, PLEKHG3, PLEKHH1, PLG, PLOD1, PLOD2, PLPPR3, PLSCR4, PLXNA1, PLXNB2, PLXNC1, PLXND1, PNLIPRP2, PNPLA4, POC1B, POLA1, POLD1, POLN, POLR2B, POLRMT, POM121L2, POP1, POP7, PPEF2, PPID, PPIG, PPIP5K2, PPM1A, PPM1D, PPM1F, PPM1J, PPM1K, PPP1R12B, PPP1R12C, PPP1R15A, PPP1R35, PPP1R36, PPP1R37, PPP1R3A, PPP2CA, PPP2R3A, PPP2R5B, PPWD1, PRAM1, PRAMEF12, PRDM10, PRDM11, PREX2, PRH1, PRICKLE2, PRKAA1, PRKACA, PRKAG2, PRKAR1A, PRKAR1B, PRKAR2B, PRKCB, PRKCI, PRKCQ, PRKD3, PRKRIP1, PRMT1, PRMT3, PROSER1, PRPF18, PRPF38B, PRPF40B, PRPF8, PRPH2, PRR11, PRR14, PRR14L, PRR35, PRRC2B, PRSS16, PRSS48, PRSS56, PRTN3, PSD, PSD3, PSMB10, PSMC4, PSME3, PSME4, PTBP1, PTF1A, PTGER1, PTGFRN, PTK6, PTK7, PTOV1, PTPRF, PTPRG, PTPRN2, PTPRO, PTPRT, PUS3, PUS7, PWWP2A, PYCR1, PYCR2, PYCR3, PYGB, PYGM, PYM1, QKI, R3HDM1, RAB11FIP1, RAB27B, RAB2B, RABEP2, RAD21, RAD21L1, RAD51D, RAD9A, RADX, RAET1E, RAF1, RAI1, RALA, RALGAPA2, RANBP10, RANBP3, RAPGEF2, RASA1, RASA3, RASAL1, RASGRF2, RASGRP4, RASSF1, RAX, RBBP5, RBBP8NL, RBCK1, RBL1, RBM12B, RBM14, RBM26, RBP3, RC3H2, RCBTB1, RCE1, RCOR3, RDH8, RECK, RECQL4, RECQL5, REEP3, RELA, RELB, RER1, RERE, RESP18, REST, RFC1, RFPL4A, RFX4, RFX6, RFX7, RGL3, RGMA, RGMB, RGPD3, RGPD4, RGS7, RGS9, RHBDF1, RHCE, RHOBTB2, RHOT2, RHPN1, RIC8B, RIF1, RIMBP3, RIN2, RIN3, RIOK2, RIPK1, RIPK3, RIPK4, RLBP1, RLN3, RNF128, RNF135, RNF145, RNF146, RNF157, RNF166, RNF175, RNF180, RNF182, RNF215, RNF41, RNF6, ROBO1, ROBO3, ROR1, RPH3A, RPL12, RPL21, RPL3, RPL38, RPTOR, RRBP1, RREB1, RRM1, RRM2B, RRP1B, RSRC1, RTBDN, RTEL1, RTN2, RTP2, RTTN, RUBCN, RUFY3, RUNX1T1, RYK, RYR1, RYR2, S1PR2, SACK1B, SACK1C, SAFB, SAFB2, SALL1, SALL3, SAMD11, SANBR, SAR1A, SARS2, SART3, SASH1, SASS6, SAXO5, SBF1, SBF2, SBK3, SBNO2, SCAF1, SCAF4, SCAMP1, SCAMP4, SCAPER, SCFD1, SCN10A, SCN11A, SCN8A, SCNN1A, SCNN1D, SCRIB, SCUBE1, SDAD1, SDF2, SDF4, SDK1, SEC11A, SEC14L1, SEC24D, SEL1L, SEL1L3, SELENON, SELENOO, SEM1, SEMA3A, SEMA4D, SEMA5B, SEMA6D, SENP1, SENP5, SEPTIN12, SEPTIN6, SEPTIN9, SERINC2, SERINC5, SERPINA3, SERPINA9, SERPINB9, SETD1B, SETDB1, SF3B2, SF3B4, SFMBT2, SFTPB, SGCE, SGCG, SGK1, SGSM2, SGSM3, SH2B1, SH2B3, SH2D5, SH3BGR, SH3BP1, SH3GL1, SH3GL3, SH3GLB2, SH3KBP1, SH3PXD2A, SH3PXD2B, SH3RF1, SH3YL1, SHANK3, SHROOM2, SHROOM3, SHROOM4, SIGIRR, SIGLEC15, SIGLEC6, SIL1, SIRT1, SIRT7, SIX4, SKA2, SLC10A7, SLC11A1, SLC12A3, SLC12A4, SLC12A9, SLC13A1, SLC15A2, SLC15A3, SLC16A14, SLC17A2, SLC17A7, SLC18A3, SLC20A2, SLC22A12, SLC22A14, SLC22A16, SLC24A1, SLC24A4, SLC25A23, SLC25A28, SLC25A30, SLC25A37, SLC26A11, SLC26A2, SLC26A4, SLC26A6, SLC26A8, SLC27A4, SLC29A1, SLC2A11, SLC2A5, SLC2A9, SLC30A10, SLC30A5, SLC30A6, SLC34A3, SLC35A5, SLC35F6, SLC35G1, SLC38A8, SLC39A5, SLC39A6, SLC39A9, SLC44A5, SLC4A1AP, SLC4A2, SLC4A3, SLC51A, SLC52A1, SLC61A1, SLC6A11, SLC6A19, SLC7A10, SLC9A1, SLCO1A2, SLCO2A1, SLCO3A1, SLCO4A1, SLCO6A1, SLF2, SLIRP, SLIT2, SLITRK1, SLX4, SMAD7, SMARCA2, SMARCA4, SMARCAD1, SMARCC2, SMARCD3, SMC1A, SMC1B, SMC4, SMCO2, SMG6, SMIM29, SMOX, SMPDL3B, SMYD3, SNAPC1, SNAPC4, SNED1, SNRNP200, SNRNP70, SNTG2, SNX13, SNX25, SNX32, SNX6, SOHLH1, SORBS2, SORCS1, SORCS2, SOSTDC1, SOX5, SP1, SP100, SP3, SP4, SPAG4, SPAG6, SPAG9, SPATA16, SPATA31D1, SPCS3, SPEG, SPEN, SPG7, SPHKAP, SPIB, SPIC, SPIDR, SPIN1, SPINDOC, SPINK5, SPIRE1, SPRED2, SPRR2F, SPTA1, SPTB, SPTBN1, SPTBN2, SPTBN5, SPTLC1, SPTLC2, SRCAP, SREK1IP1, SRF, SRGN, SRM, SRP72, SRR, SRRM5, SRSF11, SRSF5, SS18L1, SSTR3, ST8SIA2, STAB1, STAB2, STAC, STAC2, STAG1, STAP2, STARD13, STARD8, STARD9, STAT2, STAT5A, STIL, STIMATE-MUSTN1, STIP1, STK10, STK11, STK11IP, STK3, STK32B, STK33, STK38, STOML1, STON1-GTF2A1L, STON2, STRADA, STRBP, STRN4, STT3B, STX4, STX5, STX7, STX8, STXBP5, STXBP5L, STXBP6, STYK1, SUCLA2, SUCO, SULF1, SUPT16H, SUPT4H1, SURF2, SUSD5, SWAP70, SYCE1, SYK, SYNE1, SYNE2, SYNPO2, SYT14, SYT3, SYT5, SYT6, SYT9, SYVN1, TAB2, TAC4, TACC1, TACR1, TADA1, TADA2A, TAF1, TAF1A, TAF1C, TAGLN, TALDO1, TAMM41, TANK, TAOK2, TAS1R2, TBC1D2, TBC1D22A, TBC1D23, TBC1D28, TBC1D5, TBC1D8, TBC1D9, TBCA, TBCCD1, TBL1XR1, TBX1, TBX20, TBX3, TBX4, TCF4, TCF7L2, TCP1, TCTN1, TCTN2, TDP2, TDRD1, TDRD3, TDRD5, TEAD1, TEAD2, TEAD3, TEC, TECPR1, TECPR2, TECTA, TEDC1, TEKTIP1, TENM4, TENT4A, TEP1, TEPSIN, TEX11, TEX13B, TEX2, TFDP1, TFE3, TFG, TG, TGFBI, TGIF2, TGM7, THBS2, THNSL2, THRAP3, THSD7A, THUMPD2, TIAM2, TIE1, TIGAR, TIMD4, TIMP2, TJP2, TJP3, TLCD2, TLE1, TLE2, TLE3, TLE4, TLN2, TLR8, TM2D2, TMC3, TMCC2, TMCO4, TMED8, TMEM117, TMEM126A, TMEM126B, TMEM131, TMEM132C, TMEM150B, TMEM151A, TMEM185B, TMEM201, TMEM230, TMEM39B, TMEM63B, TMT1B, TMTC1, TMTC3, TMTC4, TNC, TNFRSF19, TNFSF14, TNRC18, TNRC6B, TNS1, TNS2, TOGARAM1, TOGARAM2, TOMM20, TOMM70, TOP2A, TOR1AIP2, TOR2A, TOX, TP53I3, TPCN2, TPO, TPPP, TPR, TPRX1, TPTE2, TRAF3IP3, TRAF5, TRAK1, TRANK1, TRAPPC12, TRIM37, TRIM49B, TRIM51, TRIM59, TRIM60, TRIM62, TRIM77, TRIML2, TRIO, TRIOBP, TRMT1, TRMT2A, TRMU, TROAP, TRPA1, TRPC4, TRPC4AP, TRPM3, TRPM5, TRPS1, TRPT1, TRPV1, TRRAP, TSC1, TSEN2, TSNARE1, TSNAXIP1, TSPY4, TSR1, TSSK2, TSSK6, TTBK2, TTC14, TTC27, TTC3, TTC39A, TTC39B, TTL, TTLL5, TTLL7, TTN, TTYH3, TUBA4A, TUBB1, TUBB8, TUBGCP5, TULP4, TUT4, TXK, TXLNA, TXNL1, TYMP, UBAC2, UBAP2L, UBE2E2, UBE2K, UBE2O, UBE2W, UBE4B, UBOX5, UBR1, UBR4, UBR5, UBTF, UCKL1, UFSP2, UGCG, UGT1A3, UGT1A8, ULK2, ULK3, UNC13A, UNC13D, UNC5A, UNC5D, UNC93B1, UNG, UPF1, URB1, USB1, USE1, USH2A, USP12, USP15, USP32, USP34, USP36, USP4, USP40, USP48, USP5, USP51, USP53, USP54, UST, UVSSA, VAMP2, VAV2, VBP1, VEZF1, VHL, VIRMA, VPS13A, VPS13B, VPS13C, VPS37A, VPS37C, VPS4A, VPS54, VPS8, VPS9D1, VRK3, VSIG2, VTI1A, VWA5A, VWC2, WDR1, WDR13, WDR19, WDR27, WDR33, WDR35, WDR62, WDR7, WDR83, WDR87, WDR90, WEE1, WIPF1, WLS, WNK2, WRAP53, WRAP73, WRN, WSB2, WSCD1, WWC1, WWC2, WWC3, XDH, XKR8, XPO1, XPO4, XPO5, XPO6, XRCC1, XRN2, YAF2, YARS2, YIF1A, YOD1, YWHAQ, YWHAZ, ZAP70, ZBTB10, ZBTB16, ZBTB18, ZBTB32, ZBTB4, ZBTB44, ZBTB46, ZBTB49, ZBTB8B, ZC3H4, ZC3HAV1, ZCCHC14, ZCCHC17, ZCCHC2, ZCCHC24, ZEB1, ZER1, ZFAT, ZFC3H1, ZFHX3, ZFHX4, ZFP36L2, ZFP64, ZFP90, ZFP91, ZFR, ZFYVE16, ZFYVE28, ZFYVE9, ZGPAT, ZKSCAN7, ZMAT3, ZMIZ1, ZMYM3, ZMYM6, ZNF107, ZNF133, ZNF17, ZNF205, ZNF250, ZNF264, ZNF280D, ZNF282, ZNF292, ZNF30, ZNF324, ZNF326, ZNF335, ZNF34, ZNF346, ZNF347, ZNF385D, ZNF407, ZNF419, ZNF442, ZNF45, ZNF451, ZNF462, ZNF469, ZNF483, ZNF500, ZNF507, ZNF512B, ZNF525, ZNF534, ZNF546, ZNF562, ZNF564, ZNF572, ZNF577, ZNF598, ZNF619, ZNF646, ZNF668, ZNF687, ZNF703, ZNF71, ZNF721, ZNF727, ZNF728, ZNF787, ZNF799, ZNF804A, ZNF814, ZNF829, ZNF831, ZNF835, ZNF839, ZNF841, ZNF843, ZNF845, ZNF853, ZNF99, ZNRD2, ZRANB2, ZSCAN18, ZSCAN22, ZSCAN5B, ZSWIM4, ZSWIM6, ZYX, ZZEF1

Column: 41467_2018_4008_MOESM3_ESM.xlsx-23-Gene
Caption: characterize SeC, we performed whole-exome sequencing and selected transcriptome analysis on a cohort of 3**2**  Supplementary Dataset 2
Genes (762): A2ML1, A4GNT, ABCA1, ABCA12, ABCC11, ABCC3, ABCC5, ACLY, ACOT7, ACRBP, ACTG2, ACVR2A, ADAM22, ADAM32, ADAMTS12, ADARB1, ADCY2, AGBL5, AK1, AK2, AKAP8L, ALAS1, ALDH7A1, ALOX12, ALPL, AMN1, ANKRD12, ANKRD30B, ANKRD36C, ANKRD46, ANOS1, ANXA10, ANXA11, ANXA7, AP2M1, APBA1, ARHGAP33, ARHGAP35, ARHGAP6, ARHGEF12, ARHGEF7, ARID5B, ARNT, ARPC3, ARSF, ATAD3A, ATG4B, ATMIN, ATP10D, ATP11C, ATP2B2, ATP6V1C2, ATP6V1G3, ATP7A, ATP8B2, ATP9A, ATXN2L, ATXN7L1, B4GALNT4, BBS1, BCAS1, BCL11B, BCL2L12, BCORL1, BEST4, BLTP1, BLVRA, BMPER, BRWD3, BSDC1, BTBD18, BTBD8, BTD, BTN3A3, C1QC, C1orf167, C1orf174, C2CD3, C3, C9orf50, CABP2, CACNA1A, CADM2, CALCR, CAMK2D, CAMK2G, CAPN5, CAPSL, CARMIL3, CASP10, CCDC178, CCDC40, CCDC82, CCER1, CCNYL1, CCT8L2, CD248, CD70, CDCP1, CDH19, CDH22, CDH9, CEBPZ, CEP120, CEP152, CEP164, CEP192, CETP, CFAP54, CFAP97D1, CFHR2, CFHR3, CFI, CHCHD7, CHPF, CIB1, CIC, CILP2, CIT, CKB, CLEC18B, CLIC5, CLK2, CLN6, CLTCL1, CLUH, CNOT1, CNTD1, CNTNAP5, COL19A1, COL1A2, COL24A1, COL4A2, COL4A4, COL6A2, COL6A5, COPB1, COPS8, CORO7-PAM16, CPAMD8, CPNE9, CPSF2, CRACD, CRB1, CRTC3, CS, CSF2RB, CSH1, CSHL1, CSMD1, CSMD3, CSNK1A1, CSNK1G1, CT47B1, CTNNA3, CUBN, CUX1, CYLC1, CYP2C9, CYP3A4, CYP3A43, CYP4F11, CYSLTR2, D2HGDH, DACH2, DAZL, DBN1, DCAF8L2, DCC, DCLK1, DDX24, DENND4A, DGKI, DGLUCY, DHX33, DHX35, DIAPH1, DIP2B, DIXDC1, DLG3, DLG5, DMGDH, DMRTA1, DNAAF9, DNAH10, DNAH12, DOCK10, DOCK11, DOCK2, DOCK3, DOCK6, DOCK8, DPP6, DPYSL5, DSC1, DST, DYDC2, DYNC2H1, DYRK4, EDC3, EDEM1, EEFSEC, EFCAB13, EFCAB14, EGF, EGFLAM, EGFR, EIF2AK3, EIF4A2, EIF4H, ELAPOR1, ELOVL7, ELP6, EMID1, ENPEP, ENPP2, EPS15, EPS8L3, ERBIN, ERG, ERICH3, EZH1, FAM120C, FAP, FARSA, FARSB, FAT4, FBN1, FCRL1, FDXR, FER1L5, FLG, FLNA, FLT4, FMN1, FN1, FNBP4, FNDC1, FOXA1, FOXP2, FRMD3, FRMPD4, FSD1L, FUT8, G3BP2, GAL3ST4, GARIN4, GBA3, GDF11, GDPD2, GLIS2, GLMP, GLRB, GNAS, GNL3L, GOLGA2, GPAT4, GPR143, GPR176, GPR75, GPR78, GPRC6A, GRIA3, GRIK2, GRIN3A, GRM7, GRXCR1, GSAP, GSK3B, GYPA, GZMH, H3C7, HAPLN2, HDAC9, HEATR1, HID1, HNRNPK, HRAS, HRH4, HS3ST3A1, HSD11B1L, HSPB7, HTATSF1, HUWE1, HYCC2, ICE1, ICE2, IFT172, IFT81, IGF2R, IGFBP2, IGSF9B, IL16, IL2RB, INTS1, INTS7, INTS8, IQGAP2, IRGC, IRX4, ITGA5, ITGA7, ITGA9, ITPKB, JADE1, JAKMIP2, JPH3, KANSL1, KANSL2, KAT2A, KCNE4, KCNJ5, KCNK9, KCNN1, KHDRBS2, KIAA1217, KIF21A, KIF26A, KIF9, KLF10, KLK14, KREMEN1, KRTAP10-8, KYAT3, L1CAM, LAMA2, LAMC3, LDB2, LEPR, LHCGR, LIFR, LILRA1, LILRB3, LIPA, LLGL2, LOXL3, LRCH3, LRP1B, LRP2BP, LRR1, LRRC15, LRRC31, LRRC7, LRRIQ1, LRRK1, LRRTM3, LRTM3, LUC7L3, LY9, LYST, MACF1, MALRD1, MAP3K1, MAP3K13, MAP6D1, MAPK8IP3, MAT1A, MBTPS1, MCF2L2, MCM4, MCRIP1, MDGA2, MED14, MEF2C, MGLL, MIA2, MICAL1, MND1, MORC1, MPO, MPP7, MPZL3, MRI1, MROH2B, MRPL58, MRPS35, MSH3, MTMR1, MTMR11, MUC16, MUC19, MUC5B, MX1, MXD4, MYBPHL, MYH13, MYH2, MYH6, MYH8, MYO15A, MYO1B, MYO5A, MYO5C, MYO7A, MYOCD, MZB1, N4BP2, NAA60, NACAD, NAGA, NAV1, NAV3, NBPF20, NCDN, NDST4, NECAB3, NEDD4L, NELL1, NET1, NFKBIE, NHS, NLRP14, NLRP4, NLRP7, NMT2, NOS1, NOTCH3, NPAS3, NPIPB11, NPIPB4, NRF1, NRXN2, NRXN3, NTM, NUB1, NUBP1, NUDCD3, NUP107, NUP98, NYX, OGDHL, OPTN, OR10Q1, OR10V1, OR1B1, OR2L13, OR4C3, OR4C6, OR4D11, OR4N2, OR51D1, OR6X1, OR7D4, OR8B8, OR9Q1, OR9Q2, OTC, OTOGL, P2RX5, PACSIN3, PAK3, PALM3, PAPPA2, PASD1, PAX4, PBRM1, PCDH11X, PCDHA4, PCDHA6, PCDHB12, PCDHB14, PCDHGA4, PCDHGB1, PCDHGB2, PDAP1, PDE4D, PDE6C, PDE9A, PDIA6, PDK1, PDZRN4, PEG3, PELI3, PFKM, PGPEP1L, PHACTR4, PHC2, PHF12, PHLPP2, PIEZO2, PIGK, PIK3R4, PIWIL2, PIWIL3, PKD1, PKHD1, PLA2G12B, PLEKHG5, PLEKHH2, PLSCR3, PLVAP, PLXNB3, PNPLA6, POF1B, POLR1B, POLR2E, POLR2J, POPDC2, POSTN, POTEE, POTEG, POU2AF1, PPA1, PPFIA2, PPIP5K1, PPP1R3F, PPP1R42, PPP4R3B, PPP4R4, PREX1, PRKAB2, PRKACB, PRKAG2, PROCA1, PRR23B, PSAPL1, PSMD1, PSMD12, PSPC1, PTCH1, PTGER3, PTGS2, PTPN22, PTPRB, PTPRC, PTPRM, PTPRO, PUM1, PXK, PYHIN1, PYROXD2, QPRT, QSOX1, RAB3GAP2, RABL2B, RAD51B, RAD51C, RADIL, RAI1, RASGRF1, RBMXL2, RBMXL3, RC3H2, RCAN2, RCBTB1, RERG, RERGL, RGPD2, RGS12, RIPK1, RNF10, RNF138, RP1, RPGR, RPL3, RPS6KA4, RPS6KA6, RPS6KC1, RRP1, RUFY4, RUNX3, RYR3, SAA1, SAA2-SAA4, SAGE1, SCAMP5, SCN11A, SCN1A, SCN1B, SCN5A, SCN7A, SCRIB, SEL1L3, SELENON, SEMA3C, SEMA4D, SERPINB9, SETX, SFXN3, SGF29, SGMS1, SGSM2, SH3TC2, SHANK2, SHC3, SHROOM4, SI, SIGLEC14, SIGLEC9, SIL1, SIN3B, SIPA1L1, SKAP2, SLA, SLC12A5, SLC25A1, SLC26A3, SLC26A6, SLC31A1, SLC39A9, SLC43A2, SLC45A1, SLC49A3, SLC4A7, SLC5A9, SLC6A14, SLC6A7, SLFN12, SMIM2, SNRK, SOHLH2, SORBS1, SP140, SP7, SPACA1, SPATA1, SPATA21, SPATA31A3, SPATA31C2, SPATA31H1, SPNS1, SPRY1, SPTA1, SS18L1, SSBP4, SSH1, STAB2, STARD8, STK33, STOML3, SULT6B1, SUN5, SUPT5H, SVEP1, SWAP70, SWT1, SYNE4, SYNRG, SYPL2, SYTL1, TACO1, TAF1L, TAPT1, TBK1, TECPR2, TECTA, TENT5D, TEX101, TEX29, TGFBR2, TGFBR3, THOC2, TIE1, TIMM44, TJP2, TJP3, TLE1, TLR4, TMC6, TMCO1, TMCO5A, TMEM116, TMEM121, TMEM147, TMEM176A, TMEM196, TMEM232, TMEM25, TMX3, TNFRSF10C, TNFRSF21, TNFSF12-TNFSF13, TNKS, TP53, TPD52L3, TPM2, TPMT, TRAK2, TRAPPC11, TRAPPC8, TRIM49B, TRIM64C, TRIO, TRIP4, TRPM3, TRPM4, TRPM8, TRPV5, TSC22D3, TSPYL2, TTI2, TTN, TUBA3C, TUFM, UBE2NL, UBE2O, UBE2V1, UBOX5, UBR3, UNC13C, UNC80, UPB1, UPF2, UPF3B, UROD, USP30, USP31, USP36, USP40, USP47, UTP4, VAT1L, VCAN, VIL1, VPS13A, VPS13B, VPS53, VRK3, VWDE, VWF, WAS, WDR36, WDR48, WDR76, WDR87, WEE1, XIRP2, XPO4, YIPF7, ZBTB24, ZC3H7B, ZCCHC12, ZCCHC8, ZFP36L1, ZMIZ1, ZNF141, ZNF148, ZNF157, ZNF233, ZNF264, ZNF385A, ZNF385B, ZNF423, ZNF451, ZNF454, ZNF469, ZNF483, ZNF532, ZNF569, ZNF570, ZNF583, ZNF619, ZNF667, ZNF704, ZNF705G, ZNF710, ZNF718, ZNF772, ZNF81, ZNF831, ZSWIM4, ZYX
